Paper: PMC9465146
Source: Rummagene, which extracts columns of genes from supplementary tables. Genes are given as human symbols even where the study used another organism, and not in the table's order.

Column: 11356_2022_Article_22885.nxml--Variable
Caption: tests critical assumptions of error-term in long-panel like heteroscedasticity, contemporaneous correlation, and autocorrelation. Table **2**  Result of cross-section independence and multi-collinearitySMCLGDPPCURBEIIVA
Genes (5): DYM, AQP1, CFD, CCDC80, SERPINB1
